Paper: PMC4030775
Gene lists read by software from the paper's tables and supplementary files (Rummagene). Names were converted to human gene symbols, whatever the organism studied; row order is not kept.

Column: ddu030.nxml--Evidence_for_pathogenicity
Genes (5): CBL CSNK1G1 KCNQ2 KCNT1 SCN2A
